Paper: PMC10989517
Source: Rummagene, which extracts columns of genes from supplementary tables. Genes are given as human symbols even where the study used another organism, and not in the table's order.

Column: DataSheet_1.docx-1-Gene_name
Genes (113): ACTG1, PABPC1, NFS1, MDH2, SH3BP1, AIF1, HNRNPA2B1, ZYX, NAP1L4, PSMD4, RPS2, MSN, HNRNPK, AK2, CFL1, TXNL1, APBB1IP, CAST, ADD1, PCBP1, HSP90AB1, LSM3, PSME2, OSTF1, PRDX5, SEC23A, COPS2, GMFG, SRSF1, HNRNPA3, RPS8, UBA7, STIP1, RNH1, PACSIN2, EFHD2, ARHGAP45, SFPQ, RWDD1, CRK, LZIC, PCNA, GIMAP7, CUL3, BLVRB, CCT8, NACA, HSPA4, RANBP1, PA2G4, IL16, HK3, SRI, UFM1, CAPZA1, PGK1, IST1, ST13, LMNB2, HSPB1, ENO1, FAHD1, HCLS1, DPP7, HNRNPD, RPS3, HSP90AA1, UCHL3, MTPN, USP5, NIPSNAP3A, TRPV3, HNRNPDL, ACTL6A, SND1, EEF1D, PDCD6IP, EEF1B2, HNRNPC, USP14, STK10, RPL22, DLAT, PPA1, AP3B1, EIF2S2, SAFB2, DPYSL2, CNDP2, TKFC, DLST, MAN2B1, TPM3, NHERF1, WAS, TES, SERPINA3, PRKDC, GGCT, TSNAX, APOBR, HSPA9, U2AF2, RPRD1B, PDAP1, ECHDC1, PRPF8, H3-7, EIF5B, RBM8A, NDUFV2, XPO1, PRKAR1A
